Paper: PMC10038327
Source: Rummagene, which extracts columns of genes from supplementary tables. Genes are given as human symbols even where the study used another organism, and not in the table's order.

Column: uxac107.nxml--Cluster_name
Genes (5): CD55 HLA-DRA CD34 THY1 DKK3
